Paper: PMC8261504 (part 89 of 183)
Source: Rummagene, which extracts columns of genes from supplementary tables. Genes are given as human symbols even where the study used another organism, and not in the table's order.

Column: ADVS-8-2101458-s006.xlsx-S_Table_8_1_TCGA-Unnamed_46
Caption: Supporting Table 8.1  Click here for additional data file
Genes (2249): A2M, AARS1, AASDHPPT, AASS, ABCA1, ABCC3, ABCC4, ABCD2, ABL2, ABLIM2, ABR, ABRAXAS1, ABTB1, ACAA2, ACACA, ACAD10, ACADS, ACAP2, ACD, ACHE, ACKR1, ACKR3, ACLY, ACOT8, ACOX2, ACOX3, ACP5, ACTA2, ACTB, ACTC1, ACTR1A, ADAM10, ADAM19, ADAM29, ADAM9, ADAMTS1, ADAMTS17, ADAR, ADARB2, ADCY2, ADCY3, ADCY4, ADD2, ADD3, ADGRG1, ADM, ADNP, ADRA1A, ADRB1, ADRM1, AFP, AFTPH, AGO2, AGT, AGTPBP1, AGTR1, AHNAK2, AHR, AIF1, AIMP2, AK4, AKAP12, AKAP19, AKAP9, AKIP1, AKIRIN1, AKR1A1, AKR1C1, AKR1C3, AKT1, AKT2, AKTIP, ALAS1, ALCAM, ALDH1A3, ALDH1L2, ALDH2, ALDH3A2, ALDH6A1, ALG13, ALG2, ALG9, ALOX15, ALOX5AP, AMD1, AMZ1, ANAPC5, ANGPTL4, ANKH, ANKRD1, ANKRD10, ANKRD44, ANLN, ANO6, ANP32E, ANTXR1, ANTXR2, ANXA13, ANXA2, ANXA3, ANXA4, ANXA5, ANXA6, AOC3, AOPEP, AOX1, AP1M2, AP2B1, APAF1, APBB1IP, APBB2, APCDD1L, APH1A, APH1B, APOBEC2, APOD, APOE, AQP7, AQP8, AR, ARAP3, AREG, ARHGAP11A, ARHGAP6, ARHGDIB, ARHGEF11, ARHGEF19, ARHGEF2, ARHGEF26, ARHGEF7, ARID5B, ARL4C, ARPC1B, ARPC2, ARPC5, ARRB1, ARSA, ART3, ART4, ASAH1, ASAP1, ASB15, ASNS, ASNSD1, ASPH, ASPNAT, ASXL1, ATCAY, ATF1, ATF2, ATF3, ATF5, ATG4A, ATG4C, ATM, ATP10D, ATP12A, ATP13A3, ATP1A2, ATP1A3, ATP2A1, ATP2B4, ATP5F1C, ATP5MC3, ATP5MJ, ATP5PB, ATP6V0D1, ATP6V1A, ATP6V1C1, ATP6V1E2, ATP6V1G1, ATP7A, ATR, ATRX, AURKAIP1, AURKB, AVL9, AVP, AVPR2, AXL, B2M, B3GAT3, B3GNT5, B4GALT1, B4GALT4, B4GALT5, B4GALT6, BAG6, BAIAP3, BAMBI, BASP1, BBOF1, BBS2, BBS4, BCAM, BCAS1, BCL11A, BCL3, BCL6, BCLAF1, BDH1, BDNF, BEX4, BGN, BHLHE40, BICDL1, BIRC5, BLM, BLOC1S1, BLVRA, BMP2, BMP4, BMP7, BMPR2, BNIP3, BORA, BRAF, BRD2, BTC, BTG1, BTN3A3, BUB1, BUB1B, BYSL, C12orf57, C14orf132, C1QA, C1QL2, C1R, C4BPA, C5orf24, C5orf34, C6, C7, C8G, CA2, CA6, CACNA1G, CACNB2, CACNB3, CAD, CADM1, CALCA, CALM2, CALM3, CAMK2D, CAMK2G, CAMKK2, CAND1, CAP1, CAPG, CAPN2, CAPN3, CARD18, CARD9, CASKIN2, CASP1, CASP4, CAV1, CAVIN1, CBFB, CBLN1, CBLN3, CBX6, CCDC12, CCDC120, CCDC28B, CCDC6, CCL3, CCL5, CCN1, CCNA2, CCNB1, CCND1, CCNE1, CCNG1, CCNT2, CCNY, CCR7, CD151, CD163, CD22, CD24, CD247, CD38, CD3D, CD4, CD52, CD53, CD55, CD58, CD59, CD69, CD74, CD86, CDC20, CDC25A, CDC25B, CDC42, CDC6, CDCA5, CDCA7, CDH1, CDH2, CDK10, CDK13, CDK14, CDK19, CDK5, CDKAL1, CDKN1A, CDKN1C, CDKN2A, CDKN2B, CDKN2C, CDS1, CDS2, CEACAM1, CEBPA, CEBPB, CEBPD, CEBPG, CELA1, CENPA, CENPI, CENPO, CEP128, CEP19, CEP55, CES1, CFC1, CFD, CFHR4, CFI, CFL1, CH25H, CHAC1, CHD1L, CHEK2, CHERP, CHI3L1, CHKA, CHMP2A, CHORDC1, CHRNA1, CHRNA5, CHRNE, CHST11, CIDEC, CILP, CIRBP, CITED2, CKAP4, CKM, CKS1B, CLASP1, CLC, CLCA2, CLDN1, CLDN2, CLDN20, CLDN3, CLDN7, CLEC16A, CLIP1, CLK1, CLK4, CLN3, CLN6, CLTA, CLU, CMPK2, CNN1, CNR1, CNRIP1, CNST, CNTNAP1, COL13A1, COL14A1, COL15A1, COL17A1, COL18A1, COL1A1, COL1A2, COL20A1, COL3A1, COL4A3, COL5A1, COL5A2, COL6A1, COL6A2, COL6A3, COL7A1, COLGALT1, COPA, CORO1A, CORO2A, COTL1, COX15, COX5B, COX6B1, COX7B, CPD, CPE, CPEB3, CPNE2, CPNE5, CPOX, CPS1, CPSF1, CPT1B, CR1, CRADD, CREB1, CREBBP, CREBZF, CREM, CRIM1, CRYBG3, CS, CSF2RA, CSF3R, CSH2, CSNK1A1, CSNK1G1, CSNK1G2, CSNK2A1, CST3, CSTB, CTDSP2, CTNNAL1, CTSB, CTSC, CTSO, CUL1, CUL4A, CUL7, CUX1, CXCL1, CXCL10, CXCL12, CXCL8, CXCR4, CYBB, CYBRD1, CYLD, CYP1A1, CYP1B1, CYP21A2, CYP26B1, CYP26C1, CYP2A6, CYP2C19, CYP2E1, CYP3A7, CYP4F11, CYP4F2, CYP4F22, CYP51A1, CYP7A1, CYP7B1, CYP8B1, CYREN, CYTH4, DAO, DAPK1, DAZL, DBF4, DCBLD2, DCK, DCLRE1A, DCTD, DCTPP1, DDC, DDHD2, DDIT3, DDIT4, DDOST, DDT, DDX10, DDX11, DDX17, DDX19B, DDX24, DDX39A, DDX46, DDX6, DDX60L, DEFB105B, DEFB132, DEK, DEPDC1, DEPDC1B, DEPTOR, DERA, DERL1, DFFB, DGKG, DHRS2, DHRS3, DHRS9, DHX9, DIAPH3, DIO1, DIRAS1, DIS3, DKK3, DLG1, DLG5, DNAAF6, DNAH17, DNAJA1, DNAJA4, DNAJB2, DNAJC1, DNAJC3, DNAJC6, DNASE2, DNM2, DNMBP, DOCK1, DOCK10, DOCK2, DOK1, DOK5, DPM3, DQX1, DRC11, DRD1, DRICH1, DSCC1, DSG2, DSP, DTNA, DTX1, DUSP22, DUSP3, DUSP6, DUT, DVL1, DYNC1H1, DYNLT3, DYRK2, E2F2, E2F3, EBAG9, EBF4, ECH1, ECI1, ECM2, ECSIT, ECT2, EDIL3, EDN2, EDN3, EDNRB, EEF1A1, EFNA5, EFNB1, EFNB2, EGF, EGFR, EGLN2, EGR1, EGR4, EHBP1, EHHADH, EI24, EID2B, EIF1AX, EIF2A, EIF2AK2, EIF2AK3, EIF2S2, EIF2S3, EIF3K, EIF4EBP1, EIF4G2, EIF5A, EIF5A2, EIF5B, EIF6, ELAC1, ELF1, ELK1, ELK3, ELOC, ELOVL3, ELP2, ELP3, EMB, EMD, EMG1, EMILIN1, EML2, EML4, EN2, ENAH, ENDOD1, ENG, ENOSF1, ENTPD5, EP300, EPB41L2, EPHA2, EPHA5, EPHB4, EPHX1, EPOR, ERBB2, ERBIN, ERCC1, EREG, ERF, ERI1, ERN2, ESCO2, ESM1, ETF1, ETFB, ETFDH, ETNK2, ETS1, EVL, EVPL, EWSR1, EXOSC1, EXOSC4, EXT1, EYA1, F11R, F3, F5, FABP1, FABP7, FADS2, FADS3, FAHD2A, FAHD2B, FAM107B, FAM168A, FAN1, FANCB, FANCD2, FANCF, FANCG, FAR2, FARP1, FARP2, FARSA, FAS, FASN, FAT1, FAT3, FBLN1, FBN2, FBP1, FBXL18, FBXO8, FCAR, FCER1G, FCER2, FCGBP, FCHO2, FCRL2, FDPS, FDX1, FEM1B, FGA, FGD5, FGD6, FGF1, FGF10, FGF12, FGF14, FGF20, FGF23, FGF5, FGF6, FGF9, FGFR1, FGFR4, FGGY, FGR, FHL2, FIGNL1, FKBP11, FKBP2, FLNA, FLOT2, FLRT2, FNBP1L, FNDC3B, FNDC9, FOXA1, FOXF1, FOXG1, FOXJ3, FOXO1, FOXO3, FOXQ1, FRZB, FSHR, FSTL1, FTL, FTO, FUBP3, FUCA1, FURIN, FUS, FUT8, FXR1, FXYD3, FXYD5, FYB1, FYN, FZD1, FZD4, G3BP1, GAB1, GAB2, GABARAPL1, GABBR2, GABRG1, GADD45A, GAL, GALNT12, GALNT5, GAP43, GART, GAS1, GAS2L1, GAS6, GATA2, GATAD2B, GATM, GBA3, GBP1, GCA, GCDH, GCG, GCN1, GDI1, GFER, GFRA1, GGA2, GGA3, GH2, GHDC, GIMAP1, GIMAP2, GINS1, GINS2, GJA1, GJA5, GJB3, GK, GLO1, GLP1R, GLRX, GLRX5, GLS2, GLT8D1, GLUL, GM2A, GMFB, GMNN, GMPS, GNA14, GNA15, GNAI1, GNAO1, GNAQ, GNAS, GNB1, GNB3, GNB4, GNG10, GNG11, GNG12, GNG13, GNG4, GNG8, GNL2, GNPTAB, GOLGA4, GOLGA7B, GOLGA8H, GORASP2, GOSR2, GP1BA, GPAM, GPD1, GPM6B, GPNMB, GPR160, GPR161, GPSM2, GPT2, GPX6, GRAMD2B, GRB10, GRB2, GRIA1, GRIA3, GSDME, GSK3B, GSTM1, GSTM4, GSTP1, GSTT2, GSTZ1, GTF2B, GTF2E1, GTF2H1, GTF2H2, GTF2H3, GTF3A, GTF3C4, GTF3C5, GUCA2B, GUCY1A1, GUK1, GZMB, H1-0, H1-2, H2AC18, H2AC4, H2AC6, H2AX, H2BC11, H2BC14, H2BC21, H2BC5, H2BC9, H3-3A, H3-3B, H3C15, HAAO, HACD3, HADH, HADHB, HBB, HBE1, HBP1, HCFC1R1, HDAC1, HDAC3, HDGFL3, HERPUD1, HES1, HEYL, HHEX, HIBADH, HID1, HIF1A, HIF3A, HILPDA, HIPK1, HK2, HLA-A, HLA-C, HLA-DMA, HLA-DPA1, HLA-DQA1, HLA-DQA2, HLA-G, HMBOX1, HMGA1, HMGB2, HMGCR, HMGN3, HMGN4, HMMR, HNF4A, HNMT, HNRNPAB, HNRNPK, HOMER3, HOXA10, HOXA4, HOXA6, HOXA9, HOXC6, HPGDS, HPSE2, HPX, HRAS, HS3ST1, HS3ST3A1, HS6ST3, HSD11B1, HSP90AA1, HSPA1A, HSPA2, HSPA6, HSPA8, HSPA9, HSPD1, HSPE1, HTATIP2, HTR4, HTR5A, HTR7, HUWE1, HYOU1, IBTK, ICAM1, ID3, IDE, IDH1, IDH3G, IER3, IFI35, IFI44, IFI6, IFIT5, IFITM1, IFNA17, IFNA7, IFNAR1, IFNB1, IFNG, IGDCC3, IGF1, IGF2, IGF2BP3, IGFBP3, IGFBP4, IGFBP5, IGFBP6, IGFBP7, IGLL1, IKBKB, IKBKE, IL10, IL11, IL13RA1, IL15, IL17A, IL18R1, IL1B, IL1R2, IL1RN, IL20RB, IL21, IL22, IL23A, IL2RG, IL32, IL33R, IL4R, IL7R, IL9, ILF2, ILK, ILKAP, IMP3, IMPA1, ING2, INHBE, INPP4B, INPP5D, INPP5E, INS, INSIG1, INSIG2, INSR, IRAG2, IRAK1, IRF1, IRF6, ISG15, ISG20, ISG20L2, ISLR2, ISYNA1, ITCH, ITGA1, ITGA11, ITGA2B, ITGA6, ITGA8, ITGAE, ITGAV, ITGAX, ITGB1, ITGB1BP1, ITGB2, ITGB3, ITGB4, ITIH4, ITM2B, ITPKA, ITPKB, ITPR3, IVNS1ABP, JADE1, JAK1, JAK2, JAM3, JARID2, JCAD, JPH2, JPT1, JUN, JUNB, JUND, KALRN, KAT6B, KAT7, KBTBD2, KCNA4, KCNAB1, KCNIP1, KCNJ10, KCNJ15, KCNJ3, KCNK1, KCNK5, KCNQ3, KCNT2, KCTD3, KDM3A, KDM4B, KDM5B, KDM6B, KIAA1191, KIF18A, KIF1A, KIF20A, KIF21B, KIF2C, KIF3C, KIF5A, KIF5C, KIFC3, KIR2DL1, KIR3DS1, KIT, KITLG, KLB, KLF17, KLF4, KLHDC8A, KLHL2, KLHL7, KLK3, KLRC3, KLRK1, KMT2E, KMT5A, KPNA2, KRAS, KRT14, KRT16, KRT2, KRT36, KRT40, KRT5, KRT6B, KRT7, KRT82, L3MBTL2, LACTB, LAMA4, LAMB1, LAMC1, LAMP2, LAP3, LAPTM5, LARP1, LAT, LCK, LCLAT1, LCN2, LCP2, LCT, LDHB, LDLR, LECT2, LEMD2, LENEP, LEPR, LETM2, LGALS2, LGALS3BP, LGR5, LHFPL2, LIFR, LILRB1, LIMK1, LITAF, LLGL1, LMNB1, LMNB2, LMO4, LNX1, LOC728392, LOXL1, LPCAT1, LRATD2, LRFN4, LRP1, LRP2BP, LRP4, LRP8, LRRC41, LRRC4C, LRRC52, LRRFIP2, LRRN2, LSP1, LTBP4, LTF, LUM, LY6E, LY6G5C, LY6G6C, LYZ, MAD2L1, MAF, MAGEB6, MAGEE1, MAK16, MALT1, MAML2, MAML3, MAN2A1, MAN2A2, MAN2C1, MAP1B, MAP2K3, MAP2K4, MAP2K5, MAP2K7, MAP3K1, MAP3K20, MAP3K3, MAP3K7, MAP3K8, MAP4K1, MAP4K4, MAP7, MAPK1, MAPK10, MAPK12, MAPK13, MAPK14, MAPK3, MAPK6, MAPK8, MAPK9, MAPKAPK2, MAPRE2, MAPT, MARCKS, MARK3, MARS2, MASP1, MAST4, MAT2A, MAX, MBD1, MBD2, MBOAT2, MBP, MC1R, MCC, MCHR1, MCL1, MCM2, MCM4, MCM5, MCM7, MCM9, MDFI, MDK, MDM2, ME2, MED1, MED13L, MED18, MEI1, MEST, MET, METTL25B, METTL9, MEX3D, MFAP5, MGA, MGAT1, MGAT2, MGAT4C, MGST2, MGST3, MIA2, MICA, MICU1, MITF, MKI67, MKNK1, MKRN1, MKRN2, MLC1, MLF1, MLLT11, MLLT3, MLPH, MLST8, MMADHC, MME, MMP1, MMP14, MMP16, MMP2, MMRN1, MNX1, MOK, MOS, MPC1, MPPED2, MPZL2, MRNIP, MRPL15, MRPL23, MRPL3, MRPL34, MRPL38, MRPL4, MRPS18B, MRPS7, MS4A4A, MS4A6A, MSANTD3, MSH2, MSLN, MSRA, MT-ATP6, MT-CO3, MT-ND5, MT1A, MT1G, MTF2, MTFR2, MTMR4, MTMR6, MTUS1, MUC7, MX1, MX2, MXD4, MXI1, MXRA5, MYADM, MYB, MYC, MYD88, MYF5, MYG1, MYH7, MYH9, MYL12A, MYL2, MYL4, MYL5, MYO6, MYOF, MYRF, NAA38, NASP, NCAM1, NCAPH, NCBP1, NCBP2, NCF4, NCK1, NCOA3, NCOA5, NCOA6, NDC80, NDE1, NDRG1, NDUFA3, NDUFS2, NDUFS5, NDUFV1, NECTIN2, NECTIN3, NEDD4, NEFM, NEK1, NEK2, NEK4, NELFA, NELL2, NEXMIF, NFATC1, NFATC3, NFIL3, NFIX, NFKB1, NFKBIA, NFKBIB, NFKBIE, NFKBIZ, NGF, NHERF1, NID1, NID2, NKX2-5, NLRC5, NLRP10, NME4, NMNAT1, NMT2, NNAT, NOD1, NONO, NOP56, NOS1, NOTCH4, NPEPL1, NPR2, NPY, NPY5R, NR0B2, NR1D2, NR2F2, NR4A1, NR6A1, NRAS, NRG2, NRIP1, NRTN, NSD2, NSF, NSL1, NSMF, NTNG2, NUAK1, NUCB2, NUCKS1, NUCLEOLIN, NUDT22, NUDT5, NUMB, NUP107, NUP58, NUP88, NUPR1, NUSAP1, NYAP1, OAS3, OASL, OAT, OCEL1, OCLN, ODC1, OGA, OIP5, OLFML3, OLIG2, OPCML, OPN3, OPTC, OPTN, OR10H4, OR6A2, OR6C1, OR6C6, ORAI2, ORC6, OS9, OTC, OTUB1, OTUB2, OXCT2, OXTR, P2RX4, P4HTM, PABPN1, PAGR1, PAK1, PAK1IP1, PAK6, PALLD, PAM, PANK2, PANX1, PAPPA, PAPSS1, PAQR8, PARK7, PARP12, PATL1, PAX1, PAXBP1, PBLD, PBRM1, PBX2, PBXIP1, PCBD2, PCDH10, PCDH11Y, PCDH7, PCK1, PCK2, PCLAF, PCM1, PCMTD2, PCNA, PCP4L1, PCSK9, PDCD4, PDCD5, PDCD6, PDE1A, PDE4B, PDE8A, PDGFB, PDGFRA, PDHX, PDIK1L, PDK2, PDK3, PDK4, PDLIM1, PDLIM4, PDPK1, PDPN, PDXK, PDZK1, PEA15, PELI1, PENK, PER1, PERP, PEX2, PEX3, PEX5, PFKFB3, PFKFB4, PFKP, PFN2, PGAP1, PGBD1, PGD, PGF, PGK1, PGLYRP2, PHACTR1, PHF1, PHF14, PHKA2, PHLDA1, PHLDB1, PHOX2B, PHYH, PHYHD1, PI3, PIAS1, PIAS2, PICK1, PIDD1, PIGR, PIK3AP1, PIK3CB, PIK3CG, PIK3R1, PIK3R2, PIK3R3, PIK3R4, PIK3R6, PIM3, PIR, PITPNB, PITPNC1, PIWIL2, PKD2, PKIG, PKM, PKN1, PKN2, PKNOX1, PKP2, PLA2G12A, PLA2G12B, PLA2G4B, PLA2G4E, PLA2G7, PLAC8, PLAGL2, PLAT, PLBD1, PLCB2, PLCB4, PLCG1, PLCG2, PLD1, PLD4, PLEC, PLET1, PLG, PLK1, PLK2, PLK4, PLOD2, PLP2, PLPP1, PLPP3, PLS1, PLSCR1, PLSCR3, PLXNA1, PLXNB1, PM20D2, PMAIP1, PMCH, PMM2, PNISR, PNMA1, PNN, PNP, PNPT1, POLA1, POLA2, POLD1, POLD4, POLE, POLR1A, POLR2B, POLR2E, POLR2F, POLR2I, POLR2J, POLR2K, POMC, POT1, POU4F1, PPAN, PPARG, PPAT, PPFIA1, PPFIBP2, PPIB, PPIH, PPL, PPP1CA, PPP1CB, PPP1R15A, PPP1R1B, PPP1R2, PPP2CA, PPP2R1A, PPP2R5A, PPP3CA, PPP3CC, PPP3R1, PPRC1, PRDM13, PRDM15, PRDM16, PRDM5, PRDX6, PRELID1, PRICKLE3, PRIM1, PRIM2, PRKACG, PRKAR1A, PRKAR2A, PRKAR2B, PRKCA, PRKCB, PRKCD, PRKD1, PRKD3, PRKX, PRMT2IP, PRMT3, PRMT8, PROM1, PRPF19, PRPH, PRPS2, PRR4, PRSS2, PSEN2, PSMA2, PSMA5, PSMB10, PSMB2, PSMB5, PSMB6, PSMB9, PSMC1, PSMC2, PSMC3, PSMC4, PSMC5, PSMC6, PSMD1, PSMD14, PSMD2, PSMD3, PSMD4, PSMD5, PSME4, PSMG3, PSRC1, PTEN, PTGER3, PTGER4, PTGES, PTGR1, PTGS2, PTK2B, PTP4A2, PTPN11, PTPN22, PTPN5, PTPN6, PTPRC, PTPRJ, PTPRS, PTTG1, PTX3, PURB, PUS1, PVALB, PYCR1, PYCR2, PYCR3, PYROXD1, QSOX1, R3HDM1, RAB11FIP1, RAB1A, RAB1B, RAB29, RAB31, RAB3B, RAB6A, RAB8A, RAC1, RAC2, RAD1, RAD23A, RAD51AP1, RAD51C, RADX, RAF1, RALA, RAMP2, RANBP10, RAP1A, RAP2A, RAPGEF2, RASA1, RASA4, RASL11A, RASL12, RASSF4, RAX, RB1, RBBP4, RBBP6, RBBP7, RBFOX2, RBL2, RBM12, RBM14, RBM25, RBM34, RBMS1, RBMS3, RBPJ, RBPMS, RBX1, RCBTB1, RDH16, RECQL5, REEP6, REG3A, RENBP, RER1, RFC2, RFC3, RGMA, RGR, RGS2, RHAG, RHCG, RHOG, RHOQ, RIF1, RIN1, RIN2, RIPK1, RIPK2, RIPOR2, RIT2, RND2, RND3, RNF10, RNF13, RNF144A, RNF187, RNF19B, RNF41, RNH1, ROCK2, RORB, RPL12, RPL18, RPL27A, RPL30, RPL32, RPL35, RPL35A, RPL36A, RPL6, RPL8, RPS15A, RPS19, RPS27A, RPS27L, RPS6, RPS6KA1, RPS6KA5, RPS7, RPS9, RRAGC, RRAGD, RRM1, RRM2, RRN3, RRP1, RRP1B, RRS1, RSPRY1, RTL8C, RTN3, RUNDC3B, RUNX1, RUNX2, RUNX3, RXFP2, RXRA, RXYLT1, RYR2, S100A12, S100A4, S100A6, S100P, S1PR3, SAE1, SAMD9, SAP18, SAP30, SARS2, SASH1, SATB1, SCAMP1, SCAMP2, SCARB1, SCGB2A2, SCGN, SCNN1A, SCNN1D, SCRN1, SCTR, SDC2, SDCCAG8, SDHB, SDHC, SDHD, SEC61B, SEH1L, SEL1L, SELENOP, SELENOT, SELENOW, SEMA3C, SEMA4B, SEMA7A, SEPSECS, SERF2, SERP1, SERPINA1, SERPINA3, SERPINB1, SERPINB6, SERPINE1, SERPINE2, SERPINF1, SERPING1, SERPINH1, SERPINI1, SESN2, SESN3, SETD1A, SEZ6L, SFMBT1, SFN, SFRP1, SFRP4, SGMS2, SH2B1, SH2B3, SH3BGR, SH3BGRL, SH3BP5, SH3GL2, SHC1, SHC3, SHMT1, SHMT2, SIDT1, SIK3, SIN3B, SIT1, SKA2, SLA, SLBP, SLC11A1, SLC11A2, SLC12A2, SLC12A4, SLC15A1, SLC15A2, SLC16A12, SLC16A4, SLC16A5, SLC16A6, SLC1A5, SLC1A6, SLC20A2, SLC25A16, SLC25A25, SLC25A47, SLC25A5, SLC25A51, SLC26A1, SLC27A2, SLC29A1, SLC2A1, SLC2A6, SLC2A9, SLC30A6, SLC31A2, SLC32A1, SLC33A1, SLC34A3, SLC35C1, SLC35E3, SLC35F2, SLC37A1, SLC37A3, SLC38A2, SLC38A5, SLC40A1, SLC43A3, SLC44A1, SLC48A1, SLC4A1, SLC5A2, SLC6A18, SLC6A2, SLC6A6, SLC7A11, SLC7A2, SLC7A8, SLC8A1, SLC8A2, SLC8A3, SLCO3A1, SLFN12L, SLIT3, SLITRK1, SMAD2, SMAD5, SMAD7, SMARCA1, SMARCD2, SMC2, SMC4, SMG1, SMG5, SMOC1, SMURF1, SMYD2, SNAP29, SNAPC2, SNAPC5, SNCG, SNN, SNRNP35, SNRPA, SNRPA1, SNRPB, SNRPF, SNRPG, SNTB1, SNX10, SOCS1, SOCS3, SOCS4, SOD1, SOD2, SORBS3, SORD, SORL1, SORT1, SOS1, SOS2, SOX12, SOX2, SOX4, SOX7, SOX9, SPAG5, SPARC, SPCS3, SPDL1, SPIB, SPIDR, SPIN1, SPIN3, SPINK2, SPINK5, SPINT2, SPNS1, SPOCK1, SPP1, SPRR1A, SPRR2B, SPRR3, SPTAN1, SPTLC2, SQLE, SRC, SRF, SRI, SRM, SRPRB, SRSF1, SRSF2, SRSF3, SRSF4, SRSF6, SSBP1, SSBP4, SSRP1, SSU72, ST6GAL1, ST8SIA2, STAR, STARD10, STARD7, STAT5A, STAU1, STC1, STK26, STMN2, STMP1, STRN3, STX19, STX2, STXBP5, SUB1, SUCLG1, SUGT1, SULT1C2, SUPT16H, SUPT3H, SUV39H1, SV2C, SVIP, SYDE1, SYDE2, SYK, SYNCRIP, SYNJ1, SYPL1, SYT1, SYT10, TAB1, TAF4, TAFA5, TAL1, TANK, TARS1, TARS3, TAX1BP1, TAX1BP3, TBC1D1, TBC1D14, TBC1D16, TBC1D20, TBC1D5, TBC1D8B, TBCB, TBX1, TC2N, TCAIM, TCEA1, TCF19, TCF4, TCHH, TCHP, TDO2, TDP2, TEKT2, TENT5B, TERT, TEX15, TEX19, TFAP2A, TFAP2B, TFDP1, TFE3, TFF3, TFPI, TGFB1, THBS1, THBS2, THBS4, TIAM1, TIE1, TIMM21, TINAGL1, TIPE2, TJP1, TLCD4, TLDC2, TLE6, TLN1, TLR2, TLR4, TLR7, TMED8, TMEFF1, TMEM100, TMEM106B, TMEM106C, TMEM120B, TMEM123, TMEM177, TMEM184A, TMEM184B, TMEM191B, TMEM205, TMEM242, TMEM254, TMEM259, TMEM39A, TMEM60, TMEM63A, TMEM64, TMSB4X, TMT1A, TNC, TNF, TNFAIP2, TNFAIP3, TNFAIP6, TNFRSF11B, TNFRSF19, TNFRSF1A, TNFRSF25, TNFSF9, TNNC1, TNNC2, TNNI1, TNNT3, TNPO1, TNRC6A, TNRC6B, TNRC6C, TOMM40, TOP1, TOP2A, TOPBP1, TP53, TP53BP2, TPD52L1, TPM1, TPM2, TPM3, TPO, TPR, TPT1, TPX2, TRADD, TRAF3IP3, TRAM1, TRANK1, TRAPPC1, TRDN, TRIB3, TRIM14, TRIM2, TRIM8, TRIP13, TRMT11, TRMT5, TRMT61A, TROAP, TRPC6, TSC1, TSC22D3, TSHR, TSHZ2, TSPAN12, TSPAN15, TSPAN17, TSPOAP1, TSPYL2, TSR1, TTBK1, TTC33, TTPA, TTYH2, TUBA1A, TUBA4B, TUBA8, TUBB2A, TUBB3, TUBB6, TUBGCP2, TUBGCP4, TUFT1, TUSC2, TXNRD1, TXNRD2, TYROBP, TYRP1, U2AF2, UAP1, UBA7, UBAP2L, UBE2B, UBE2C, UBE2D1, UBE2E1, UBE2E3, UBE2N, UBE2O, UBE2U, UBL7, UCHL1, UCP2, UGGT1, UGT1A3, UGT1A8, UGT8, UHMK1, UHRF1, UNC119, UNC5A, UPP1, UQCR10, UQCRC2, UQCRQ, URI1, USF1, USP10, USP12, USP19, USP34, UTS2, VAMP5, VAMP8, VASP, VAX2, VBP1, VDAC2, VEGFA, VEGFB, VEGFD, VIPR2, VLDLR, VPREB3, VPS13B, VPS9D1, VTN, WARS1, WASF3, WBP1, WDHD1, WDR4, WDR59, WDR83OS, WEE1, WIF1, WIPF1, WIPI1, WNK4, WNT4, WNT5A, WNT7A, WNT8A, WNT9B, WWOX, WWTR1, XAF1, XBP1, XIRP1, XK, XPO1, XRCC6, YIPF2, YPEL5, YTHDC1, YTHDC2, YWHAB, YWHAH, YWHAQ, YWHAZ, YY1, ZAP70, ZBTB16, ZBTB18, ZC2HC1C, ZC3H12A, ZC3HAV1, ZCCHC24, ZCCHC4, ZDHHC11, ZDHHC6, ZFP36, ZFP36L1, ZFP36L2, ZFYVE16, ZNF117, ZNF184, ZNF22, ZNF273, ZNF292, ZNF474, ZNF560, ZNF593, ZNF649, ZNF706, ZPBP, ZRANB1, ZSCAN2
